Paper: PMC12706177
Source: Rummagene, which extracts columns of genes from supplementary tables. Genes are given as human symbols even where the study used another organism, and not in the table's order.

Column: CNS-31-e70700.nxml-TABLE_1-TRP_channels
Genes (7): TRPV4, TRPC3, TRPM7, TRPV2, TRPC6, TRPM8, TRPM4

Column: CNS-31-e70700.nxml-TABLE_4-TRPM_channels
Genes (6): TRPM8, TRPM2, MTR, TRPM7, TRPM4, ARSD
